Gene lists read by software from the paper's tables and supplementary files (Rummagene). Names were converted to human gene symbols, whatever the organism studied; row order is not kept.

Genes (20): CDC42, CDH1, CDKN2A, FBN1, GAPDH, HDAC2, ILK, ITGA6, ITGB1, ITGB4, KDM5A, KDM5B, KLF9, MORF4L1, NPM1, PHF12, PTK2, SIN3A, SRC, TNC
Column: mmc1.docx-2-Unnamed_0

Paper: PMC8718897
